Paper: PMC6095988
Source: Rummagene, which extracts columns of genes from supplementary tables. Genes are given as human symbols even where the study used another organism, and not in the table's order.

Column: fcell-06-00085.nxml--Gene_symbol
Caption: global transcriptomes of oocytes (Ernst et al., 2017) and granulosa cells (Ernst et al., 201**8**)  Expression of androgen-responsive genesGene namesABHD2ACSL3ADAM28ADAMTS1ARL6IP5ATP1A1B2MBLVRBC1orf21CAPNS1C1orf216CENPNCNBD1DERADHCR24ENDOD1FDFT1FKBP5GOLPH3GOLPH3LKCNMA1KRT8LRIG1MANEANANSNCAPD3NDRG1NIPSNAP3ANKX3-1NME7NUCB2ODC1OGDHPAK1IP1PAK2PIK3R3RHOUPRKACBRPL15SEC61GSF3B5SLC41A1SOD1SORDSTEAP4SVIPTAOK3TMEFF2TPD52TPM1TSC22D1USP33
Genes (9): SOS2, PTPN11, CASP9, PRKCI, IGFBP3, JAK2, GRB10, IGFBP2, SOCS2

Column: fcell-06-00085.nxml--Gene_Symbol
Genes (6): PRKCI, CASP9, JAK2, PIK3C3, IGFBP3, SOCS2

Column: fcell-06-00085.nxml--Oocytes_a
Genes (52): FKBP5, SVIP, DERA, KCNMA1, CAMK2N1, NIPSNAP3A, RPL15, PRKACB, SF3B5, USP33, ODC1, FDFT1, LRIG1, PAK1IP1, NDRG1, ADAMTS1, C1orf21, TMEFF2, TCP1, SLC45A3, CAPNS1, NANS, TAOK3, MANEA, NTS, ACSL3, B2M, NKX3-1, TPD52, ARL6IP5, DHCR24, OGDH, PIK3R3, TPM1, ATP1A1, GOLPH3L, PAK2, NUCB2, CNBD1, SEC61G, NME7, TSC22D1, ABHD2, ENDOD1, SORD, CENPN, SLC41A1, NCAPD3, ADAM28, SOD1, TMPRSS2, GOLPH3

Column: fcell-06-00085.nxml--Unnamed_2
Genes (49): GOLPH3, MANEA, RHOU, C1orf21, TPD52, TSC22D1, HM13, CNBD1, CAPNS1, ODC1, KCNMA1, TPM1, TMEFF2, PIK3R3, ADAM28, DHCR24, NCAPD3, NUCB2, SORD, CENPN, ABHD2, FKBP5, NKX3-1, TAOK3, NDRG1, PAK2, SOD1, LRIG1, DERA, SLC41A1, ACSL3, SEC61G, NIPSNAP3A, SLC45A3, HSP90B1, ENDOD1, SF3B5, CAMK2N1, ATP1A1, GOLPH3L, B2M, OGDH, NTS, SVIP, PAK1IP1, USP33, TCP1, RPL15, FDFT1

Column: fcell-06-00085.nxml--Unnamed_4
Genes (59): ABHD2, KLK3, HM13, BLVRB, LRIG1, OGDH, TSC22D1, CAMK2N1, CENPN, NCAPD3, NKX3-1, USP33, NIPSNAP3A, NME7, SOD1, SLC41A1, PRKACB, SVIP, C1orf21, SEC61G, NUCB2, ARL6IP5, RHOU, HSP90B1, CAPNS1, PAK1IP1, SF3B5, KCNMA1, B2M, ACSL3, RPL15, FKBP5, TPD52, DHCR24, KRT8, PAK2, SORD, SLC45A3, NDRG1, TMPRSS2, MANEA, TAOK3, RAB4A, PIK3R3, ENDOD1, GOLPH3, FDFT1, PLPP1, TPM1, ADAMTS1, ATP1A1, DERA, GOLPH3L, TCP1, ODC1, CNBD1, ADAM28, NANS, TMEFF2

Column: fcell-06-00085.nxml--Unnamed_6
Genes (52): DHCR24, C1orf216, RPL15, KCNMA1, OGDH, KRT8, SOD1, B2M, ENDOD1, ADAMTS1, SORD, TSC22D1, MANEA, USP33, NKX3-1, CAPNS1, RHOU, DERA, ARL6IP5, NME7, NUCB2, NDRG1, TPD52, SF3B5, ACSL3, FKBP5, ATP1A1, PIK3R3, FDFT1, ODC1, CNBD1, GOLPH3L, ADAM28, PAK2, BLVRB, TAOK3, SLC41A1, TMEFF2, NANS, STEAP4, GOLPH3, PAK1IP1, C1orf21, CENPN, SEC61G, TPM1, SVIP, ABHD2, PRKACB, LRIG1, NCAPD3, NIPSNAP3A
